Paper: PMC10084923
Gene lists read by software from the paper's tables and supplementary files (Rummagene). Names were converted to human gene symbols, whatever the organism studied; row order is not kept.

Column: ao3c00030.nxml--proteins
Caption: **Table 8**  Analysis Based on Average Expression Values of Genes for the Identified Proteins in Different Cell Types of COVID-19 and Healthy PatientsproteinsTASOR2DNAH3RESF1DNAH8PLA2G4BDSTDNAH11DNAH17DNAH2DNAH7DNAH5ACACAMAP3K2DNAH10PARP14IQGAP3DNAH1DYNC2H1ABCA13DNAH12KIF1BDNAH6QSER1DYNC1H1MYO1BRP1LARS1LARP4MYO7AMAN2B1OGDHL
Genes (10): ABCA13 ACACA DNAH1 DNAH10 DNAH11 DNAH12 DNAH17 DNAH2 DNAH3 DNAH5

Column: ao3c00030.nxml--drugs
Genes (13): DNAH3 DNAH5 DNAH6 DNAH7 DNAH8 DST DYNC1H1 DYNC2H1 INTS6L LARP4 LARS1 MAN2B1 MAP3K2

Column: ao3c00030.nxml--drug_name
Genes (15): INTS6L IQGAP3 KIF1B LARP4 LARS1 MAN2B1 MAP3K2 MYO1B MYO7A OGDHL PARP14 PLA2G4B RESF1 RP1 TASOR2

Column: ao3c00030.nxml--Unnamed_4; ao3c00030.nxml--variants_1
Genes (8): MYO7A OGDHL PARP14 PLA2G4B QSER1 RESF1 RP1 TASOR2

Column: ao3c00030.nxml--Unnamed_8
Genes (27): ABCA13 ACACA DNAH1 DNAH10 DNAH11 DNAH12 DNAH17 DNAH2 DNAH3 DNAH5 DNAH6 DNAH7 DNAH8 DST DYNC1H1 DYNC2H1 INTS6L IQGAP3 KIF1B LARP4 LARS1 MAN2B1 MAP3K2 MYO1B PARP14 PLA2G4B RP1

Column: ao3c00030.nxml--Unnamed_9
Genes (8): LARP4 MAP3K2 MYO1B PARP14 QSER1 RESF1 RP1 TASOR2

Column: ao3c00030.nxml--Unnamed_0
Genes (31): ABCA13 ACACA DNAH1 DNAH10 DNAH11 DNAH12 DNAH17 DNAH2 DNAH3 DNAH5 DNAH6 DNAH7 DNAH8 DST DYNC1H1 DYNC2H1 IQGAP3 KIF1B LARP4 LARS1 MAN2B1 MAP3K2 MYO1B MYO7A OGDHL PARP14 PLA2G4B QSER1 RESF1 RP1 TASOR2
